Gene lists read by software from the paper's tables and supplementary files (Rummagene). Names were converted to human gene symbols, whatever the organism studied; row order is not kept.

Genes (7): RPS29, RPS27, RPS25, RPS28, RPS24, RPS20, FAU
Column: 41597_2025_Article_6040.nxml-Table_3-SIC_sector_code

Genes (16): RPS26, RPS25, RPS20, RPS28, RPS19, RPS17, RPS15, RPS24, RPS27, RPS21, RPS23, FAU, RPS16, RPS29, RPS18, RPS13
Column: 41597_2025_6040_MOESM1_ESM.docx-2-SIC_code; 41597_2025_6040_MOESM1_ESM.docx-3-SIC_code

Paper: PMC12595052
